Gene lists read by software from the paper's tables and supplementary files (Rummagene). Names were converted to human gene symbols, whatever the organism studied; row order is not kept.

Genes (145): IRF4, ETNPPL, ZNF70, GRIA4, SEC23A, ACMSD, RBFOX1, IBTK, RASGEF1B, LRFN5, KCNMA1, NTM, GLA, MINDY2, THADA, MGRN1, USPL1, FLT3, ELAPOR1, NR3C1, MRE11, CASS4, LRRC4C, TRMT44, CTNND2, HIVEP3, BMP2, FNDC3B, BIN2, ATL3, ZNF644, PTPRQ, P3H2, OR51V1, DPP6, TEP1, FAM241A, RNLS, ARFGEF2, CFAP299, FAT2, PYROXD1, GRM6, CA8, LRMDA, CYBRD1, PBX1, ANTXR2, FREM1, APLP2, ZNF14, FTSJ3, ZWILCH, SGSH, GRIN2B, THRB, RASSF6, PLOD1, VIPR2, SPAG17, ADAMTSL1, AACS, RNF220, PNMA2, LMBRD1, GPC6, ANPEP, PDE10A, SCN3B, EXOC7, UPK2, MICU2, FBXO31, THAP5, MAML2, ANKRD12, BSG, AGRN, DYNC1H1, KCNQ4, SLC22A3, EFNB2, ZMAT4, KMT2A, LMCD1, ODF2L, KCNQ5, GMDS, EME1, CPA4, DLG2, SLC7A13, SACK1H, PLD5, CEP128, CSNK2B, PPP1R9A, KCNJ2, DDX54, TOX, SLC17A3, TSC22D2, SLC30A10, ADCY1, PMPCB, SIRAL2, CCNB1, SMARCC1, RGS3, TMTC2, RPS6KL1, SSH2, PTBP3, CAPN8, PROSER2, SFRP1, FAM161A, IGF1, TOB1, KCNA4, DNAH11, TMPO, CACNA1F, PLEKHG4, MYCN, MAOA, DCP1B, MPPED2, SHPRH, ARSK, BLID, PHF2, CPD, TMPRSS6, TACC3, EXT2, IL31RA, ZYX, GRM3, PDE12, PTPRR, AKAP12, KLHDC8B, NRIP1, BMP4
Column: 12920_2019_560_MOESM5_ESM.xlsx-Table_S12-Unnamed_2
Caption: quantitative trait loci (QTLs) linked to myopia (Figs. 6, 7 and 8, Additional file **5**)  Table S12. List of human myopia QTLs and candidate genes located within 200 kb of the lead SNP (or within critical region). (XLSX 28 kb)

Paper: PMC6668126
